Source: Rummagene, which extracts columns of genes from supplementary tables. Genes are given as human symbols even where the study used another organism, and not in the table's order.

Genes (423): RGS1, LTBR, IER3, SOX9, NCAM1, EFNB2, MGP, HK2, TRAFD1, IL1R1, TGFBR1, CCND1, RRAS, LAG3, CD9, ETV6, AIFM2, TNFRSF11B, SCAF11, TOX, YAP1, PROX1, EZH2, OS9, ABCG2, L1CAM, NCR1, PIF1, CD163, BMP4, DUSP15, HIF1A, ETV1, TIMP3, IFNAR1, RUNX1, CD81, PDGFRB, MET, NANOG, S1PR5, TNFRSF10B, CLDN4, BCL2L1, CASP1, BIK, JUND, PDGFRA, CASP3, IRGM, CRADD, NT5E, LDHA, TGFBR2, SCG5, AKT1, TYR, ITGA2B, TWIST1, CD7, MMP11, TRADD, CAV1, CDKN1A, TGFBR3, KLF2, BATF, FGF5, CCL8, TAP2, SLC7A8, RUNX2, ITGA5, CDK4, GZMA, VCAM1, GPX8, FOSL2, PHLDA1, CD33, ROR2, ENPP3, DPT, NOTCH4, RIPK1, FGR, ID3, COL1A1, CTLA4, CDKN1B, LAMA4, DDIT3, JAK1, CAPG, FGFBP2, MITF, CD55, ITGA8, LUM, MKI67, CCR3, IFIT3, IFIT1, IGFBP6, RBPJ, CD36, TSPAN10, VGF, ICOSLG, TXNIP, CDH1, MLANA, NFE2L2, SOX2, IFNGR2, CASP7, RGS5, GP1BA, IRX3, SELL, ITGA3, MSR1, FADD, CASP8, LAMB1, TBX3, NR4A2, CCNB1, MYOCD, ATF3, STAT3, SERPINF1, VIM, KLRD1, PTPN6, IL1R2, BCL10, IL10, HLA-DMA, GNLY, COL9A3, HAS1, BIRC5, CD40, MYC, CELF5, LAYN, TGFB1I1, AKAP5, CCN2, MAPK14, CXCL10, NOS2, MYBL2, CXCL13, GTSE1, DKK1, ID1, BAD, MX1, CALD1, CCNE2, MYLK, EDN3, DIABLO, TDO2, FASLG, WNT5A, OASL, VEGFA, AXL, NR3C1, STAT1, TOP2A, CREB1, MAF, SLIT2, CCND3, IGFBP7, TGFB2, CASP2, TPM1, IL2RB, MMP15, MMP2, CASP9, CD79B, MCM6, IFIT2, RIGI, FOSB, CD4, ARG2, PI16, ITGA6, SMAD3, FRZB, CASP5, POU3F2, XCR1, IGFBP5, PROS1, POSTN, TAP1, SIGLEC8, LYVE1, JUP, IL2, DKK3, THBS1, CD34, CASP10, IGFBP2, NFATC2, HDAC6, PTK2, CD209, BBC3, BIRC3, IFNGR1, CCNA2, ATF2, CLEC4M, MFN2, COMP, PDPN, OPTN, CD80, FOXP3, CTNNB1, RAB27A, FAM3C, CD3E, ERO1A, SERPINE1, CFLAR, NOTCH3, MEOX2, TNFRSF9, DPP4, S100B, TCF4, PRRX1, TNFAIP8, PTPN2, MCAM, FTO, TWIST2, KDR, CD8A, FOSL1, BCL2, TGFB1, IL5RA, STING1, ZBED2, RGS2, TIGIT, TNFRSF10C, TAPBP, CD86, ARG1, IL2RA, CCN1, CDK2, NRG1, CSF1R, CTSD, PDCD1LG2, FOS, DDIT4, DCT, IFI44, PDGFC, LRRC15, PECAM1, JUN, CCL7, SFRP1, SETDB1, MAPT, CD38, BGN, PAX3, CD22, BMP2, NPNT, TP53, FN1, CDK1, CDH5, IFNG, LAMB3, STAT2, SPON2, RASSF5, PRKCA, LMOD1, FGFR1, LAMA3, PDIA3, PDGFA, UBE2S, CTHRC1, GYPA, ITGAE, CXCR3, SFRP4, SERPINB9, TFAP2A, MEF2C, JAK2, XIAP, NR2F1, CD14, CXCL8, LRRC32, AIFM1, NGFR, ZEB1, KDM5B, MS4A1, ROR1, KIT, CARD8, MYBL1, ENTPD1, HAVCR2, ITGB3, CA14, FCGR2A, CLEC10A, BAK1, IL7R, IL3RA, CCL13, CX3CR1, LOXL2, DSTN, AIMP1, TGFBI, TNFRSF10A, PKDCC, EOMES, CD274, NLRP3, ITGAX, CLEC9A, KCNJ8, PIDD1, IL12A, ZEB2, ARL4C, TAGLN, TNFSF10, PMAIP1, PRF1, SDC1, SYVN1, ITGB2, RFC4, CD44, SMAD4, KLF6, VCAN, ACTA2, FGF1, NES, DCN, ITGAM, PDCD4, FAM111B, ERBB3, ITGA2, ACTG2, CASP6, IDO1, CD19, EGFR, CD248, SOX10, TRPM1, JUNB, MERTK, ADGRE1, CD68, AQP3, TNC, NFIL3, SNAI1, MMP1, VEGFC, FSCN1, CCL22, DLL4, SCG2, IRF4, PDCD1, MDK, KLF4, CDH2, ESPN, KLF9, CSPG4, TNF, TNFRSF10D, FAP, CD160, RORA, MLKL, CALM1, SPARC, OAS1, IL11, FOXF2, SEMA5A, DOT1L, IL6, RPN2, HSPA5, ITGAV, SNAI2, CCR7
Column: media-3.csv--Ensembl_ID

Genes (424): DCN, BATF, CD9, IFNGR2, ARL4C, COMP, CTHRC1, MAPK14, S100B, CASP6, DDIT4, RBPJ, LAYN, FOSB, KIT, FTO, VIM, CD4, MEOX2, BGN, TP53, CCL7, LUM, CCND1, PRRX1, CARD8, KCNJ8, BCL10, TGFBI, ID1, ERBB3, ZBED2, BCL2, NCR1, SCG2, MERTK, JUP, SERPINB9, RPN2, VCAM1, GNLY, PI16, NR4A2, TNFSF10, SNAI2, TIGIT, TNFAIP8, CXCL8, DOT1L, CD160, SFRP4, CDH2, YAP1, CCNB1, IL11, CASP2, CDKN1A, RGS5, CCNA2, TNF, CDK1, IGFBP2, RFC4, IFIT2, IER3, TAPBP, GP1BA, SCAF11, EDN3, OASL, CD274, SLIT2, CD44, ATF2, GTSE1, AIFM1, PROS1, ABCG2, WNT5A, AIFM2, SETDB1, HK2, ITGAM, TNFRSF9, BIRC3, TCF4, CTNNB1, CD7, TGFB1I1, TOP2A, AKAP5, CD8A, ERO1A, IL1R1, CD22, ARG1, MLANA, KDR, FOS, SEMA5A, IFNG, CDK4, MKI67, PDCD4, PDGFC, PRF1, CD80, DLL4, POU3F2, NOS2, PDCD1LG2, FGF1, DKK1, SMAD4, NOTCH3, IGFBP7, SERPINF1, MLKL, DUSP15, ENTPD1, TNFRSF11B, CCR7, CXCL10, JUNB, BMP2, RUNX1, MYBL1, BAD, TGFB1, CCL22, CCND3, NFATC2, JAK2, HAVCR2, MMP15, HSPA5, CLEC4M, SERPINE1, ICOSLG, LAMA4, ITGAX, IFNGR1, OPTN, IL6, MGP, SOX2, IL2RA, ACTA2, PIDD1, TGFBR1, TPM1, CXCL13, ID3, IL10, CASP12, TRPM1, KLF6, MYC, BIK, JAK1, CREB1, JUND, SPARC, ITGB3, TAP1, CD38, ZEB1, NRG1, FOSL2, KLRD1, MMP2, MX1, CSPG4, IFIT1, STAT3, PHLDA1, CLEC9A, FOXF2, THBS1, ADGRE1, CCN2, IL12A, CX3CR1, ITGA3, CCN1, CD40, IFI44, LYVE1, GZMA, TGFBR3, AKT1, CDH1, HDAC6, FAP, TWIST2, MYOCD, TGFBR2, TRADD, LTBR, CD55, OS9, MYBL2, L1CAM, IRF4, CAPG, PDCD1, TNFRSF10A, CSF1R, OAS1, CDK2, FRZB, COL9A3, SIGLEC8, CELF5, FASLG, PDGFRB, CCR3, TAGLN, SELL, LAG3, CASP5, MFN2, PTPN2, NFIL3, VEGFC, MDK, FCGR2A, CASP8, FADD, FOXP3, CAV1, BMP4, LOXL2, RIPK1, EZH2, DKK3, GPX8, KDM5B, IFNAR1, SDC1, IGFBP6, AIMP1, MS4A1, MCAM, FOSL1, CD34, PMAIP1, PRKCA, MITF, KLF2, MMP1, CASP10, MCM6, TSPAN10, FGR, IRGM, NANOG, ITGAE, SCG5, IL1R2, ITGB2, PTK2, TNFRSF10B, CALD1, TYR, CASP7, LAMB1, IL2, CTLA4, CD36, LRRC32, AQP3, ATF3, CCL8, TFAP2A, DSTN, CASP1, TRAFD1, BIRC5, JUN, NT5E, HAS1, EOMES, FGF5, SLC7A8, NOTCH4, CD68, AXL, DIABLO, PDIA3, ROR1, PDGFRA, ENPP3, CALM1, NFE2L2, PROX1, ITGA2, IRX3, MAF, CLEC10A, TXNIP, CCNE2, RUNX2, DPP4, IL5RA, SMAD3, SPON2, ESPN, LAMA3, VCAN, RORA, VEGFA, XIAP, CASP3, FN1, SYVN1, CD248, BCL2L1, RASSF5, CD163, ACTG2, RIGI, UBE2S, TDO2, RGS2, IGFBP5, LRRC15, CD86, SOX10, NLRP3, TNFRSF10D, MSR1, GYPA, RGS1, CXCR3, FAM111B, CDH5, CD209, ITGA2B, NPNT, ETV1, VGF, IL3RA, NCAM1, EFNB2, SFRP1, FGFBP2, STAT2, DDIT3, CD81, PTPN6, CDKN1B, IL2RB, MAPT, LDHA, TIMP3, TBX3, ZEB2, STAT1, BBC3, TOX, EGFR, TNC, FGFR1, NGFR, MYLK, COL1A1, S1PR5, FAM3C, CCL13, CD14, CLDN4, CRADD, CTSD, TWIST1, ITGA8, PAX3, IL7R, CD19, ETV6, SOX9, TAP2, DCT, POSTN, BAK1, PKDCC, LAMB3, LMOD1, CD33, XCR1, CD79B, CD3E, STING1, NR3C1, PDGFA, PDPN, FSCN1, CFLAR, PECAM1, IDO1, RAB27A, NES, HLA-DMA, DPT, SNAI1, ITGA5, ROR2, MET, TNFRSF10C, NR2F1, MMP11, RRAS, KLF9, IFIT3, ARG2, CA14, MEF2C, CASP9, KLF4, ITGA6, TGFB2, HIF1A, ITGAV, PIF1
Column: media-3.csv--Symbol

Paper: PMC11244927
